Paper: PMC8028841
Source: Rummagene, which extracts columns of genes from supplementary tables. Genes are given as human symbols even where the study used another organism, and not in the table's order.

Column: 12902_2021_Article_709.nxml--Genes
Caption: that the single gene was regulated by multiple miRNAs is shown in Fig.4a. Subsequently, 10**6**  miRNA - target gene and TF - target gene interactionPAX3ANKRD18BWT1ADCYAP1R1KIF1AWFDC1MAGI1LHX2CYR61PDE10AESRP2EBF3DDCEGFRCELF4BCAR1LMO1SIX1PTHLHBARX2EXOC3L4SPRY4FOXQ1GNG12LRFN5ZSCAN10IGSF21SULF1PRRX1DMRTA2PTPRTRGS20MRORERGRFX4SRXN1C8orf4COL12A1GJA1HAS2HOXD8OSR1OTX2PKNOX2TRAPPC5EN1HES5OVOL1DKK1TBX20DPP10MYRIPMNX1ZFPM2EEF1GNOS1EYA1TAC4PRSS12PDLIM4ASCL1CAMK1GTRIM55LRP2RPE65KCNIP1EFEMP1OR51E2KRT39BDKRB2CAP2THSD4UTF1DCCMEGF10SIX4CBLN2PDPNSLC30A3WIF1AS3MTCACNA1GCCL17HHIPPADI3HFM1NPYEPB41L4BRIMS4SMTNL2SPDEFCBLCHOXB7NEUROG3RENSP9TMEM121AMER2CNTNAP4GRIN2BBTCGPR158HOXB8HSD11B2SCN3BLRRC74APDE1APPP2R2CSLC9A2CYP39A1PGRRNF180TMEM151AACSBG2ANO4FFAR1NR0B2PRLHRBCO1COL1A2EFSMMP27DNAI1ELAVL3FOLH1GDALEMD1TIMP4DAND5RHOJFBXO10NKAIN4SOX18CCDC158RGS4SYT4ABRAADAM7BPIFCC8ORF34CWH43ELTD1GSX2KCNT2NELL1SOX2BTBD16CAPSLCYP2W1EMILIN3MICU3NPNTTHRSPC2ORF73FNDC8FSD2GNAT1MIFSERPIND1UPK1BANGPT4CRPTEAD4CNTN2GULP1IRX5MRPL12SPINK4GRIA4IZUMO1SELETRHDEZSWIM2CSHL1DRD2GPC6INHAMYT1LPLNSCG3STAT3SETDB1TP53TLE3IRF1VDRBCL3KIAA0247ABTB2CNOT3MEF2DSEC14L1STAT6ARID1AEHBP1L1TNS3TRAPPC9PRCCSLC9A8PADI4BMFPLEKHG3STK40TRIM25DLGAP4LASP1MIDNCD97PLXNA2CLPBPOLR2ASLC1A4STK10ARRB1PVRL1ADARDAPZNFX1TAF8KDM6BWASF2ATP6V0A1HIVEP3RERETBC1D13WBP2WRAP53F11RPISDADAM19SEC24CFAM168AGBF1SEMA4BBAG6DOPEY2WWP2KSR1SIPA1L1PPCDCPREX1GATAD2BMKL1GABARAPNDE1MAP7D1TNFRSF21CSNK2BIP6K1LY6G5BATP6V0D1CBX7GAB2STIM1AGERSYVN1YLPM1ADD1PNKDGNAI2MAPKAPK2SLC9A1TRIM41ARHGAP17DGAT2SIRPAXPO6TLN1FAM53CMFN2POLR1ASESN2ACP2DTX4BAZ2ANF2RAB37SNX11AGPAT1ITGA5DYSFKRTCAP2DENND1AKIAA0556MAML3NDST1RTN1C14ORF159PACS1SCAPCTDSP2MARK2TOP3AGSK3AOGDHRAP1GAP2SIK3MAFFC15ORF39CHST15CIITAFAM214BINTS3DNMBPRNF24ZNF592CDK5RAP3SMG5JAK3RNPEPSMURF1CRTC2PRKACASLC44A2VAMP2EPS15L1MICALL1TRPC4APHIP1SPNTMEM229BZNF692RELL1TK2CRISPLD2VPS37CABCG1CAMKK1FLCNKIAA0319LQSOX1SYKPIK3R5PPP1R12RNF31SMARCD1PHC2TNFRSF1BZNF324DAPK2MBD6NSD1GALNSPI4K2AZSWIM1SCAMP5GPSM3GYS1POPDC2SUPT5HCNTROBMAP3K3SNX27DIAPH1GALNT6KDELR1PLXNA4PPP1R10RAF1U2AF1L4PRSS21PXNZNF687SP110
Genes (10): TLN1, EGFR, MIF, PXN, GRIN2B, GJA1, CAP2, GABARAP, POLR2A, PRKACA

Column: 12902_2021_Article_709.nxml--GeneSymbol
Genes (954): PGR, PRL, CD4, IP6K1, HSH2D, CSHL1, SHISA4, KRT78, APOM, RXRB, TLE3, ENTPD2, CCNJL, LMTK2, MAS1, NXPE1, SIPA1L1, B3GALT1, LASP1, REG1B, GPR107, PLN, ABCG1, CAPSL, FAP, FOXD4L4, RFX6, PHF21B, ZBTB3, FAM53C, ANGPT4, KRT38, ABTB2, ABCC12, MS4A5, DAAM2, HSPB2, MINDY1, UGT2A3, DAPK2, NR0B2, AREG, CNTFR, GALNT6, BMF, SRXN1, MRGPRE, SMIM34, COL6A5, MAPKAPK2, OGFOD2, CST8, SMAP2, TRIM25, CCDC17, DENND4B, INPP5B, SPRY4, KRT39, CMA1, MKRN2OS, BAZ2A, RHBDL2, ZNFX1, TMPRSS12, DYSF, THSD7B, FOLH1, ITGA5, PRSS12, PHF7, ZDHHC18, ZNF214, IQCE, SYK, RAB37, PDF, CRISPLD2, SIDT2, PDE10A, DKK2, HSD3B2, RASGRP4, INHA, NELL1, SLC16A13, SULT6B1, TMEM229B, GAB2, KCTD11, CCL19, RAX2, LHX2, FANCA, SCAP, MIDN, GPC6, DUSP18, TREML2, HSD11B2, ARHGAP31, NICOL1, TAPBP, C8B, EPN3, SLC16A5, PILRA, RNF180, ZNF687, SP110, WRAP53, TMPRSS11B, C1QTNF7, CHST15, TMEM127, DNAI1, NDRG2, DUSP15, FCAMR, NECTIN1, BORCS8, JAK3, GYPA, GOLGA8G, KRABD1, HECW1, IGSF21, CLEC17A, NLRX1, OR1L3, CNMD, CTCFL, PRELP, PSAP, MEGF10, OSR1, SNX11, ZSCAN4, MFAP2, STIMATE-MUSTN1, SPDEF, CCL13, RNF31, CLPB, RELL1, ADCYAP1R1, IZUMO1, TRIM55, RNF19B, GABRA4, PI4K2A, NCOA6, BET1L, WIPF2, ADGRL4, BCO1, KATNIP, BARX2, MEFV, CRTC2, LPA, POLR2A, TDRD15, IQCN, GRIA4, ADAT1, SCG3, ATG16L2, ZSCAN1, CANT1, STAT6, DIAPH1, CLDN20, DRICH1, CDKL2, HEATR6, PLEKHM1, ATXN1L, SLCO1C1, CBLN2, MMP27, INKA2, TMBIM1, INCA1, PTGER1, PMF1-BGLAP, MICU3, H6PD, RBAK-RBAKDN, UBA7, CDH15, REC8, SERPIND1, SLC16A8, MAS1L, ZNF592, DOP1B, REG1A, CPT2, DLGAP4, BTC, TTLL3, CAP2, DCC, GOLGA6B, RABL2A, OPRM1, HOXB8, GPR6, CORO7-PAM16, ASCL1, ADD1, CELF4, VAMP2, MPEG1, CXCL16, ANKRD18B, PTAFR, BPIFC, IL17B, SI, PVR, GBF1, NLRP14, ZSCAN10, ATOSB, C3orf80, PTPRT, PRKCD, PNKD, ADAR, CNTNAP4, USP22, MMP25, PXN, MYH13, FIZ1, DBX2, TMEM145, TBX10, MYOT, SLC1A4, MTF1, STAT2, RGL3, EN1, RERG, ADCY4, PRSS21, DAP, RNF135, ARRB2, OR52N5, GJA1, DTX4, SMURF1, RFPL4A, EGFR, IGF2R, AGPAT1, CNTN2, PPP2R2C, LHCGR, LKAAEAR1, ABRA, CCDC144A, CRX, GOLGA6L9, PROSER3, OR2K2, IRX5, NPFFR2, LRFN5, ARHGAP1, SIGLEC9, RGL2, AMER2, MEIOB, ZSWIM1, ACTMAP, ANKRD30B, VAT1, OR51E2, EHBP1L1, ITGAL, FRMPD2, MAP1A, EXTL3, FOXQ1, RDH8, KIAA0513, CSRNP3, TBC1D10B, SPINK4, CNTROB, OTX2, S100A7A, ZBTB22, TK2, ABAT, LRP2, PPP1R12B, CDH18, TMEM106A, TMEM72, KDM6B, STIM1, C8orf34, CASC3, BLOC1S3, NHERF4, MEF2D, MNMIP1, ANP32D, GPR15, RASA4B, STK10, FFAR1, SIGLEC14, SPN, C2CD2L, SPATA22, SCAMP2, CYB561D1, SETDB1, CCDC198, MARK4, TNFRSF21, SKIC2, LAMA4, MYADM, PLA2G10, LGALS9, SOX18, NEUROG3, RAB3D, CLVS2, GPR157, NUPR2, HEPHL1, YLPM1, DENND3, RPE65, PDE1A, PIGS, MARK2, ITGAX, DNAH3, PDPN, PPFIA2, PREX1, PKNOX2, LIPM, SYT4, SULT1A2, GNG12, EGR4, SPINT1, RAF1, IL21, GLYATL3, KCTD2, HOXB7, NPNT, ANKRD62, CCDC169, SLC15A3, MRTFA, RASSF9, NPY, WDFY4, VDR, SLC9A2, SESN2, KIAA0319L, U2AF1L4, NAGK, CTAGE6, HLA-DQA1, BAG6, RFX4, RGS20, NPIPB3, ADAMTS9, EPB41L4B, CCN1, RFPL4AL1, PDE6C, TBX20, GABRB3, DGAT2, SF3A1, ATP6V0A1, CNNM4, EPS15L1, STK36, GLYR1, ARID1A, TMEM151A, SEC14L1, SLC6A16, MYH7, PLEKHG3, SELE, LRRTM2, PSPN, EIF3CL, ATP6V0D1, GARIN2, NUTM2F, GBA2, RAD21L1, NUCB1, SCN3B, TMEM234, CYP2W1, MBD6, TCHH, IRF1, ITGAM, ANO4, C21orf140, ZNF70, ADAP2, CLUL1, LAG3, TNFAIP2, KRTCAP2, XPO6, EBF3, AS3MT, NDE1, ZNF692, LRRC20, TM4SF20, MTMR3, LRRC71, SPATA16, OR52N1, PLXNA2, MOB3A, AOC2, HRCT1, KCNIP2, ATP1A4, VPS53, C2orf80, WBP2, CDKN2A, KCNIP1, OR2T29, APOL1, TRPA1, APOL2, SPINK13, DSP, BCAR1, FUT6, MOGAT2, PRKD2, C19orf81, RNPEP, CIMAP1D, PEAK3, TRHDE, MAP3K19, SLC9A1, TUBA3C, LMBR1L, ARHGEF40, CYP4X1, CPSF7, CLEC4C, USP19, GALNS, ITGBL1, RAP1GAP2, SMCO1, FHIP1A, GATAD2B, CHKB, PAQR6, EPOR, TMEM214, SMARCD1, TRIM62, THBS3, ARHGEF11, SLC25A44, AGER, ADA2, WT1, MYH4, ADAM7, CFAP77, COL1A2, TTLL11, GABARAP, RAB11FIP1, TIMP4, AMBP, LRP10, DMRTA2, APOH, COL3A1, ALKBH6, LRRC74A, GPSM3, ADAM19, MAP3K3, RTN1, REN, ORAI2, LY6G5B, CACNA1G, GNAI2, ESRP2, DGKG, TCIM, PTPN20, PDLIM4, ZNF784, PERM1, OR51E1, NOS1, RIPOR1, ALPI, INPP5D, WDTC1, SH3BP2, ACSM6, ADGRG3, SLC26A3, KRT20, KCNT2, COX8C, NF2, HBZ, RSKR, TMEM63B, TRAPPC5, SEC24C, ACP2, F11R, GLYATL1, EFS, SIRPA, CADM4, RAPGEFL1, HFM1, WASF2, THRSP, NFAM1, PRLHR, OGDH, WFDC5, SLC25A35, EGLN2, SOX2, ALDOB, PTPN18, DRD2, DPPA5, OVOL1, MAVS, PFKFB4, MAFF, TP53, RPRML, NT5C1A, KCNH5, CASP9, KLK4, CA10, DPEP3, NICN1, STAT3, SMG5, RETREG2, UTF1, CDK5RAP3, COL12A1, PRRX1, GPR158, AOC3, MRO, HSPE1-MOB4, MAST3, CCL17, SLC9A8, GPR62, ABCB5, PDE11A, ARHGAP30, LARP6, WWP2, TIGD3, RBM46, A2ML1, TEX15, LY6G6F-LY6G6D, ZFPM2, TOP3A, CHD8, LMO1, ZPLD1, MAP7D1, AMY1A, TBC1D13, EFEMP1, PPP1R10, KCNK4, SPATS1, CRYAA, MINDY4B, HHIP, SMTNL2, TMEM121, QSOX1, CYP39A1, TMIGD1, C1orf146, CIITA, ZNF530, FLT3, PRR16, EXOC3L4, SLC11A1, CLRN2, PAPLN, TPCN2, ABCC10, RNF24, BOLA2B, GHSR, TPPP2, RGS4, OR51B4, SLC51B, EFCAB3, ELAVL3, TAF8, GDA, POPDC2, TTC4, C6orf136, LIPF, VPS37C, NPPC, PLA2G5, NLRP12, SHISA8, PRKACA, ARF3, NPAP1, MYRIP, ZNF728, PLAGL2, MAML3, ZNF324, INTS15, ASF1B, P2RX2, ARRB1, HAS2, RIPK3, SORT1, STK35, LHFPL3, CCDC158, LCNL1, ZNF264, DKK1, SYVN1, SIGLEC5, KPNA7, DGLUCY, TMEM179B, RHOJ, SP9, CRHR2, ARSG, RIMS4, PLA2G3, CNOT3, CAPN9, SORBS3, FSIP2, PRMT2IP, ECM2, ABTB1, TMEM63C, FAXC, TRHR, SNX27, GYS1, CBLC, LRRC3B, STK40, CSF3R, IRGC, TLN1, KDELR1, KCNJ13, C16orf54, IL17RA, CST6, URGCP-MRPS24, PRR14L, MAPK13, TRAPPC9, C5AR2, GDPD4, ZSWIM2, CEACAM4, SLC48A1, VARS2, TMT1A, ASPA, RNF122, SIX1, CAMKK1, TEAD4, DPP10, PHC2, BEST1, PTHLH, SIRPB2, LRRC4, UBE2C, PCDHB10, EMILIN3, MYH6, ZNF417, TM4SF5, GRIN2B, NAPA, CAMK1G, PACS1, ACSBG2, CLN3, FAM131C, PALM2AKAP2, TSPYL6, CYTH2, UPK1B, PLD2, GMIP, MICALL1, SNAP91, SLC27A3, DRGX, C6orf89, MFN2, KCTD21, TEP1, SLC35F6, NLRP1, CCDC27, FREM3, SUPT5H, BSCL2, GSK3A, POLR1A, RPGRIP1, PADI4, PIGO, ARMS2, XKR8, SLC30A3, GRM5, TIFAB, PRRC2A, IL9, NSD1, EYA1, CPNE9, CELA2A, CDIP1, BACC1, CFHR1, MIF, ZMYND15, ARHGAP17, PADI3, TP53INP2, OTOGL, PLB1, CIMIP6, HAO1, OR6C70, RD3, NOMO2, EIF4E1B, PIK3R5, ARAP3, OR3A1, TMEM121B, ISY1-RAB43, AGAP9, EEF1G, BTBD16, IGFL4, ST6GALNAC2, OSCAR, CSNK1A1L, GSX2, TRIM41, TMPRSS15, PBX2, KIF25, CSF1R, GGTLC2, SPIB, NOXRED1, RUBCN, UBN1, C1orf141, SUSD6, HIVEP3, UGT2A1, PISD, MYT1L, TAC4, WIF1, MBOAT7, INTS3, NPBWR1, MAGI1, OR6S1, SEMA4B, SERPINA9, MIPOL1, FAM219A, FGF6, BTBD18, TRANK1, AMY1B, GULP1, GTF2IRD2, SEMA6B, DPEP2, SLC36A2, GPR37, SCEL, TAGLN, APOBEC3D, PMCH, HES5, TNFRSF1B, NEBL, ASPRV1, FLCN, CYP2F1, FSD2, LRRC8E, BDKRB2, SLCO6A1, HIP1, TMC2, AVP, SIX4, MTCL2, SIK3, TRAPPC14, CTDSP2, NRAP, DAND5, CBX7, HOXD8, ARHGEF5, P2RX1, MRGPRF, ITIH4, BCL3, CHST14, KIF1A, FMC1-LUC7L2, TNFSF12, SCAMP5, POMZP3, FHOD1, DDC, PLPPR2, ZNF445, GNAT1, CELA2B, MYOG, RAD54L2, WFDC1, SLC38A7, PLEKHO2, TAFA4, STIMATE, GCGR, PRKAA2, NCR1, EPHX1, MNX1, FBXO10, TRPC4AP, G6PC1, MRPL12, PLXNA4, NKAIN4, SEMA4A, ARHGAP9, DNMBP, ADGRF4, GTPBP1, SH3GL2, GBGT1, PRCC, PLBD2, P2RX5, C19orf84, KSR1, CRP, SERPINB12, NPBWR2, ADGRE5, HYOU1, DENND1A, RERE, NACA2, THSD4, MAPRE3, CSNK2B, RIMS3, SLC22A25, SLC10A1, CWH43, SULF1, FABP6, KCNMB1, PCDHB2, C14orf39, NDST1, SLC44A2, PI4KB, RAB36, PAX3, LRAT, TERB2, FNDC8, LGALS7, LEMD1, FAM168A, PPCDC, TNS3, FSTL5, ZNF385A, GHRL, SMPD2

Column: 12902_2021_Article_709.nxml--Node
Genes (230): KPNA7, FBXO10, DNAH3, ASF1B, PLPPR2, ZBTB3, TP53INP2, PLN, GTPBP1, RGL2, KCNIP2, EXTL3, ITGAX, CNMD, CRHR2, ABRA, SCAMP5, NPIPB3, SRXN1, RNF122, SPINT1, DSP, AOC3, ADGRE5, CCDC144A, ZNF70, GRIA4, TMEM63C, TEX15, PXN, CIITA, RAPGEFL1, GOLGA8G, PRL, BAZ2A, MFAP2, SOX18, KRT20, MBD6, MS4A5, EIF3CL, EFS, MAST3, DUSP18, NACA2, DYSF, TPCN2, CIMIP6, C5AR2, ANKRD30B, PTPRT, POLR2A, AOC2, IL17B, MIF, GULP1, NHERF4, CAPN9, MICALL1, PCDHB10, AGAP9, SPATA22, PPFIA2, MEFV, OSCAR, TRHDE, RGS4, CRTC2, PRMT2IP, DPEP2, CDKN2A, CSNK1A1L, ACSBG2, MNMIP1, GJA1, RAD21L1, ZNF385A, LY6G5B, MMP25, SMCO1, GPR37, NECTIN1, PAPLN, CLEC4C, FAM219A, ZNF214, KDM6B, MYOT, KRT38, WDFY4, NCR1, TLN1, MAPRE3, ATP1A4, MYADM, FCAMR, IGF2R, PLXNA2, INKA2, KCNMB1, TAGLN, MTCL2, LGALS9, TRANK1, UTF1, TMEM121B, LAG3, DRICH1, ABTB2, RFPL4A, GABARAP, KIF1A, NRAP, CHKB, HIP1, CCL19, KCNK4, ITIH4, GOLGA6B, ARHGEF5, TIFAB, CAMK1G, DCC, APOL1, PROSER3, RBM46, RIMS4, EPHX1, FABP6, IQCN, IL17RA, LASP1, PCDHB2, SYVN1, ADGRL4, DAAM2, NOMO2, SHISA4, PTHLH, ENTPD2, SIGLEC14, TNFRSF21, OSR1, HOXB7, VPS37C, CA10, HIVEP3, NEUROG3, PAQR6, EMILIN3, SORBS3, PLXNA4, FOXQ1, ARHGAP1, GAB2, TTLL3, SPATA16, RAB36, BTBD18, BEST1, WDTC1, ARF3, GARIN2, MYH6, OR51E2, KRT39, RNF180, DKK1, PADI3, ATG16L2, EGFR, UGT2A3, NPPC, CRISPLD2, GRIN2B, RGL3, MAP1A, PRSS21, FAP, RIMS3, CLEC17A, PRR16, CAP2, CCL13, APOL2, EYA1, NICOL1, TRHR, NPBWR1, MYH13, HFM1, MEIOB, CPNE9, SULT1A2, POMZP3, OR6C70, ARAP3, G6PC1, RSKR, CST6, MRPL12, EPB41L4B, PADI4, INCA1, OTX2, NDST1, PRKACA, FHIP1A, TNFAIP2, PLBD2, ATP6V0D1, SNAP91, UPK1B, TRIM55, ASPRV1, SLC9A1, PRRC2A, LCNL1, DTX4, LRP2, AS3MT, CBLN2, RIPOR1, H6PD, FSIP2, LIPF, HBZ, GMIP, MYT1L, AVP

Column: 12902_2021_Article_709.nxml--Target_Genes
Genes (860): WBP2, TNFRSF1B, SPATS1, MAP3K19, TMEM63C, VDR, SERPINB12, CLVS2, RASA4B, SPDEF, PDLIM4, GYPA, CRISPLD2, NLRP14, GBGT1, AS3MT, RAB11FIP1, STAT6, RNF19B, DRICH1, BEST1, HHIP, GULP1, CRTC2, SIX4, PRKACA, HSD3B2, PLA2G10, GMIP, STK36, PLN, ADAMTS9, PHF7, VAT1, LAG3, WT1, EGFR, COL3A1, LRRC4, SLC9A1, RGL3, PDE6C, ABCC12, SOX2, MYT1L, RASSF9, KIF25, EPHX1, WWP2, EPB41L4B, SIGLEC5, MEGF10, SLC48A1, CBX7, SF3A1, BAG6, GHRL, ANP32D, PILRA, REG1B, DCC, PLEKHG3, TMEM179B, ISY1-RAB43, DIAPH1, EFCAB3, ALDOB, PERM1, TRIM62, GBF1, DYSF, HES5, BCO1, RABL2A, FSIP2, GPR157, TP53, CYP39A1, KCTD11, ADCYAP1R1, CRP, IRF1, GRM5, EMILIN3, CSHL1, CELF4, MARK4, PXN, AGPAT1, C19orf81, SORT1, TIFAB, RGL2, ADAM7, GRIN2B, APOBEC3D, ACP2, TMPRSS15, MS4A5, ABCG1, MIPOL1, SLC10A1, SIRPB2, LARP6, WIPF2, CEACAM4, PDE1A, TBC1D10B, DENND4B, PRRX1, ORAI2, DAND5, PDF, HOXB8, RIPK3, ZNF592, PIK3R5, FRMPD2, THSD4, AGER, PLBD2, HAS2, SLC16A13, MTCL2, FAM53C, HIP1, PI4K2A, RD3, TUBA3C, CNTN2, GABRA4, THBS3, ZNF692, ASPA, CSF1R, POLR2A, FAM131C, STAT3, NAPA, MEF2D, ARHGEF11, ALKBH6, USP19, NDST1, ALPI, ITGAL, CYP2W1, SHISA8, PTPRT, CNNM4, CTAGE6, PTPN18, DENND1A, FANCA, NXPE1, NPAP1, NT5C1A, ABAT, SCAMP2, NELL1, SLC25A44, IRGC, CYP4X1, PI4KB, KLK4, MOB3A, SKIC2, CPT2, PKNOX2, P2RX1, GDA, FBXO10, DPP10, RERE, NEUROG3, PRL, ATOSB, SI, MAP3K3, SERPIND1, BOLA2B, PLXNA4, BAZ2A, C19orf84, SMURF1, EPOR, CDKL2, ZPLD1, BTC, FAM168A, KDM6B, LRFN5, GHSR, TRAPPC5, MAP1A, SCEL, LPA, RFX4, ARRB2, GJA1, SIRPA, MBOAT7, MIDN, GNG12, PIGS, LASP1, CSNK1A1L, SOX18, NOXRED1, SPINK13, TPCN2, RAD54L2, C2CD2L, MAML3, TMEM229B, SMG5, A2ML1, GPR6, QSOX1, SLC9A8, NACA2, ZNFX1, PRKCD, PISD, MYH6, CLUL1, ARID1A, CCL17, ADAP2, KCNK4, PDPN, ESRP2, SUPT5H, SPINT1, CYTH2, PLEKHO2, FIZ1, LHFPL3, SRXN1, ADAM19, GTF2IRD2, USP22, EFS, SERPINA9, GLYATL1, ZBTB22, BTBD18, LRRC8E, PCDHB10, KRT20, ARHGAP17, EBF3, ZSCAN4, RHOJ, HLA-DQA1, MAP7D1, HEATR6, C5AR2, ZNF324, SYT4, WIF1, RAPGEFL1, TMPRSS11B, ITIH4, CLEC4C, DRD2, INTS15, ZNF784, LHCGR, PAQR6, TAF8, SIX1, ACTMAP, POPDC2, PLA2G5, RNF24, TSPYL6, IL17RA, MAGI1, MTF1, ATXN1L, GBA2, MFN2, CDK5RAP3, SLC51B, RIMS4, MAPRE3, PIGO, ECM2, RXRB, OR2K2, MBD6, GARIN2, PDE10A, REC8, SNX11, THSD7B, TMIGD1, PNKD, EEF1G, INHA, BARX2, PPP1R10, ZMYND15, PRKD2, FSTL5, WDTC1, TRANK1, ARHGEF5, ARHGAP30, PADI4, SYVN1, GPSM3, STK35, PPCDC, KRT39, LMTK2, TMEM145, CAMK1G, OTX2, TAC4, PRELP, CXCL16, ELAVL3, DUSP15, FAP, CCDC17, RDH8, KCTD2, GPR107, DKK2, HRCT1, SLC26A3, CRYAA, TTC4, ACSBG2, WRAP53, YLPM1, MRGPRE, TMPRSS12, MAS1L, KIF1A, C3orf80, SCG3, ADD1, EPS15L1, AOC2, RNPEP, TRPC4AP, DPEP2, FREM3, ZNF385A, KCNH5, DPPA5, SLC25A35, PRLHR, PRKAA2, MMP25, PTAFR, CD4, DKK1, SLC15A3, TIGD3, PDE11A, RELL1, OR1L3, TRAPPC9, TDRD15, MICALL1, LGALS9, RNF180, EPN3, HSPE1-MOB4, CAP2, RAF1, ST6GALNAC2, PACS1, CNOT3, MYH13, ZSCAN1, LRRC20, MEIOB, GATAD2B, KCNIP1, SMARCD1, CNTFR, KSR1, LCNL1, SLC38A7, CLN3, UPK1B, B3GALT1, PLA2G3, UGT2A3, TM4SF20, ZBTB3, ARHGEF40, INPP5D, GABRB3, LIPM, MAST3, HFM1, VARS2, REG1A, TOP3A, OGDH, NR0B2, ZNF264, AMBP, ITGBL1, CBLC, ZNF214, POLR1A, VPS37C, RBAK-RBAKDN, KRT78, FLT3, HYOU1, KCNT2, NF2, SULF1, PRSS21, FOLH1, ATP6V0D1, SLC27A3, CAMKK1, SEMA6B, TRPA1, CPNE9, MNMIP1, FAXC, KRTCAP2, WFDC5, RTN1, MAFF, KCTD21, ANGPT4, ASF1B, BET1L, CANT1, WDFY4, P2RX5, UBN1, U2AF1L4, CHD8, SMAP2, SPRY4, CADM4, CNTROB, PAPLN, CSNK2B, SIDT2, GABARAP, SMTNL2, XKR8, C2orf80, COL6A5, STK10, MICU3, CCL13, NPNT, GCGR, GAB2, NPFFR2, RGS4, SH3BP2, EGR4, AOC3, GPR62, KCNMB1, DUSP18, SESN2, STIM1, ZNF530, APOL2, DENND3, TMEM234, BLOC1S3, NLRP1, SLC44A2, ARHGAP31, TBX10, SPATA16, LAMA4, CST6, CLEC17A, CSF3R, BTBD16, TEAD4, SLC6A16, DNAH3, GSK3A, CHST15, G6PC1, LIPF, CNTNAP4, GYS1, TEX15, SIK3, IGSF21, COX8C, TLN1, OR52N5, EIF3CL, COL1A2, NAGK, BPIFC, JAK3, DSP, PLAGL2, PSAP, PRR14L, TAPBP, PRR16, SIGLEC9, LHX2, PLD2, TM4SF5, ANO4, TBC1D13, KRT38, BCAR1, TMEM214, NFAM1, FAM219A, GPR37, SMPD2, RAB37, MNX1, TAGLN, AREG, DNMBP, DAPK2, EGLN2, NPPC, AMY1A, C14orf39, F11R, GPR158, NDRG2, SLC1A4, CELA2A, RAB3D, EHBP1L1, NRAP, UBE2C, MARK2, SLCO1C1, SHISA4, OGFOD2, P2RX2, EXTL3, FHOD1, MRO, SELE, OTOGL, ANKRD30B, OR51E1, ZSWIM2, PSPN, CRHR2, FABP6, PCDHB2, PMCH, TTLL3, RERG, THRSP, C8orf34, MYRIP, PMF1-BGLAP, TRHR, IRX5, RASGRP4, DAP, PRCC, DTX4, CASP9, MAPK13, LRRC3B, TMC2, C6orf136, GALNS, TMEM121, RGS20, FSD2, RFPL4A, POMZP3, ITGAX, TMEM72, GPR15, VPS53, CRX, SP110, RIMS3, LRRC71, SCAP, SPN, RPE65, TCHH, PRSS12, ZSWIM1, RNF31, TRIM55, NPIPB3, ARF3, INPP5B, SCN3B, ASPRV1, CCDC144A, MRPL12, RNF135, ARRB1, LY6G5B, CPSF7, ATP6V0A1, CCDC27, DAAM2, UGT2A1, MKRN2OS, MTMR3, HOXD8, GSX2, CYB561D1, TNFAIP2, LMO1, SLC30A3, SLC16A8, CCDC158, ABCC10, SLC16A5, PHC2, LRP2, DGKG, SLC9A2, NSD1, NHERF4, ADAT1, ITGAM, LMBR1L, CCDC169, IP6K1, UBA7, CAPSL, BCL3, NPBWR1, SETDB1, BSCL2, TIMP4, LEMD1, NPY, AVP, CLPB, NPBWR2, IZUMO1, GALNT6, CST8, PVR, BACC1, ZSCAN10, LRRTM2, CTCFL, OR3A1, LRP10, ARSG, GGTLC2, KCNJ13, SP9, FFAR1, SIPA1L1, SLC22A25, OPRM1, HSPB2, ABCB5, GPC6, CHST14, RNF122, MPEG1, STK40, GRIA4, SYK, TMEM127, HIVEP3, WASF2, ATG16L2, OVOL1, MRGPRF, EFEMP1, INTS3, PAX3, DGAT2, TNS3, RBM46, NCOA6, NDE1, BMF, OSCAR, VAMP2, TRHDE, TK2, STAT2, ZNF728, HSH2D, CHKB, SEMA4A, TMEM106A, LRAT, RAD21L1, FOXQ1, CASC3, NOMO2, DPEP3, ZNF687, PFKFB4, EYA1, RPGRIP1, SPINK4, SH3GL2, KIAA0513, RFX6, CCL19, CIMIP6, SPIB, AMER2, TREML2, APOM, TP53INP2, PLXNA2, HECW1, KIAA0319L, TTLL11, ASCL1, TEP1, CTDSP2, CDIP1, RPRML, BDKRB2, C1orf141, MYH4, ARHGAP1, MFAP2, IL17B, IQCE, ZNF417, OR51E2, ABTB2, GOLGA6L9, PRRC2A, MYADM, SEC14L1, URGCP-MRPS24, PHF21B, NKAIN4, CCNJL, ANKRD18B, NICOL1, DLGAP4, UTF1, OR51B4, ARAP3, HEPHL1, KCNIP2, TBX20, TNFRSF21, LKAAEAR1, CDH18, MIF, ZDHHC18, TMT1A, H6PD, FHIP1A, NLRX1, PLEKHM1, NUCB1, C16orf54, PGR, CA10, IL21, CDKN2A, APOL1, PREX1, CYP2F1, COL12A1, ITGA5, MYOG, SORBS3, MAVS, MYH7, GNAI2, MOGAT2, APOH, PPFIA2, CDH15, IGF2R, HSD11B2, C6orf89, MAS1, C8B, PPP1R12B, PLB1, CACNA1G, TMEM63B, RAP1GAP2, EN1, PPP2R2C, GLYR1, TLE3, ZNF70, EXOC3L4, SEMA4B, RAB36, NICN1, NEBL, CAPN9, OSR1, ZFPM2, ZNF445, PROSER3, ABRA, CBLN2, CIITA, TMBIM1, PRMT2IP, DMRTA2, HBZ, S100A7A, TNFSF12, HOXB7, SCAMP5, ADAR, FLCN, ADCY4, GTPBP1, SNX27, TRIM41, KATNIP, SNAP91, REN, WFDC1, SLC35F6, SEC24C, KPNA7, TRIM25, DDC, AMY1B, ABTB1, PADI3, TMEM151A, ARHGAP9, PTHLH, CSRNP3, KDELR1, SULT1A2, XPO6, CFHR1, MAPKAPK2, RHBDL2, FUT6, MYOT, PBX2, SLCO6A1

Column: 12902_2021_Article_709.nxml--Target_Genes_1
Genes (197): XRN2, GFI1B, KLF5, SETDB1, ZFP42, REST, RELA, TCF3, DCP1A, HOXC9, TEAD4, BACH1, POU3F2, LYL1, EOMES, EZH2, FOXO3, RARG, DLX4, SOX11, HSF1, MECOM, ELF5, ELF1, ZNF652, TBX5, TAF7L, NR1H3, TCF7L2, YAP1, TFAP2C, ESR2, SUZ12, PHF8, TFAP2A, STAT5A, RNF2, ARNT, DACH1, CNOT3, CEBPA, EED, CTCF, NR1I2, ZNF281, NACC1, MEF2A, TRIM28, E2F4, CREM, TBP, SRY, SIN3A, ZNF217, PDX1, CCND1, CDKN2AIP, NUCKS1, ZNF322, THRA, GATA1, ELK1, PADI4, SREBF1, RCOR3, KLF4, FOXA2, SRF, KDM5B, EWSR1, GATA2, BCL3, SCLY, MEIS1, PHC1, DMRT1, GATA4, GBX2, IRF8, PAX6, E2F7, JARID2, PBX1, FOXP1, KLF1, DNAJC2, TFCP2L1, IKZF1, NR0B1, E2F1, STAT3, RCOR2, STAT6, SALL1, TCF4, MYC, PAX3, SIN3B, FOXP3, YY1, CLOCK, HOXD13, STAT4, ATF3, ZNF274, FOXP2, PPARD, SMAD2, MYCN, NOTCH1, CHD7, MTF2, HIF1A, NFIB, SOX17, STAT1, SOX2, ZIC3, SREBF2, RBPJ, TET1, PPARG, KLF2, LMO2, ERG, TAL1, HOXB4, TFEB, BCL11B, SPI1, NANOG, OLIG2, FOXM1, SMAD1, TP63, CRX, KDM6A, PRDM14, RAD21, CEBPD, SMAD3, ESR1, TP53, MYBL1, PRDM5, GLI1, NR4A2, CREB1, SALL4, IRF1, HNF4A, RCOR1, FOXO1, HCFC1, TBX3, NR3C1, POU5F1, TTF2, SMAD4, ESRRB, VDR, NFE2L2, RUNX2, ASXL1, SMARCA4, RUNX1, TCF7, ETS2, CTNNB1, AR, MYB, CDX2, ASH2L, ETS1, AP1S2, TCF21, FLI1, ZFX, PRDM16, EGR1, MITF, CUX1, CHD1, ZNF263, HTT, EP300, AHR, MYBL2, CEBPB, DROSHA, WT1, THAP11, BMI1, SOX9, GATA3, JUN, KDM5A

Column: 12902_2021_Article_709.nxml--TF
Genes (358): HHIP, GPR158, LASP1, CHST15, KATNIP, EXOC3L4, SERPIND1, CNTNAP4, NEUROG3, DOP1B, GALNT6, FBXO10, PLN, KDELR1, AS3MT, SPN, CAMK1G, MRO, OVOL1, EFEMP1, GRIN2B, NOS1, RFX4, ABCG1, LHX2, CCDC158, HIP1, ZSCAN10, SELE, HFM1, BCAR1, IZUMO1, ACSBG2, STK40, SYK, DCC, RAB37, NDST1, HOXB7, LY6G5B, HAS2, AGPAT1, CWH43, KRT39, TNFRSF1B, SLC1A4, TBX20, SMURF1, DENND1A, GNAI2, CNTN2, MAGI1, PRCC, MYT1L, SETDB1, WASF2, CTDSP2, GALNS, SLC9A8, DNMBP, CBLN2, SYVN1, GPC6, U2AF1L4, KCNT2, PAX3, SEC24C, BARX2, DKK1, OTX2, PXN, CIITA, COL12A1, NDE1, STK10, TP53, SCAP, MIDN, NECTIN1, SIRPA, RNF180, PDE10A, HES5, ZNFX1, ATP6V0D1, DTX4, LEMD1, ELAVL3, PRSS21, ANO4, ADAM19, KSR1, MNX1, SNX11, DAPK2, WT1, WIF1, TRIM55, RELL1, DLGAP4, EPB41L4B, EHBP1L1, CELF4, MAP7D1, GAB2, SLC30A3, COL1A2, INHA, TRPC4AP, NF2, GULP1, EN1, RGS20, SEC14L1, PTHLH, GABARAP, VPS37C, ACP2, ADAM7, MICALL1, SMG5, SYT4, TCIM, DNAI1, ARRB1, CBX7, YLPM1, UPK1B, HSD11B2, NSD1, RIMS4, TRHDE, IRF1, MAPKAPK2, ABTB2, PACS1, WFDC1, CNTROB, DAP, FAM168A, PRKACA, SPINK4, CYP2W1, JAK3, RTN1, TNS3, BCO1, GNAT1, DPP10, GBF1, SP9, AMER2, MFN2, REN, GPSM3, PLXNA2, ANGPT4, MAFF, TRIM25, GYS1, LRFN5, PPCDC, FNDC8, DAND5, SLC9A1, IRX5, PISD, QSOX1, FLCN, GSK3A, SUSD6, NKAIN4, UTF1, PPP2R2C, PRRX1, ZNF592, CSHL1, DRD2, BPIFC, EMILIN3, POLR2A, TRAPPC9, BAZ2A, RHOJ, ADAR, PREX1, SRXN1, TOP3A, TLE3, LMO1, GRIA4, SPRY4, ZNF687, SIPA1L1, MBD6, EFS, POPDC2, SEMA4B, BDKRB2, TEAD4, BCL3, ADD1, EBF3, NR0B2, ZSWIM1, SUPT5H, CBLC, ASCL1, F11R, LRRC74A, SOX18, TAC4, TK2, HOXD8, PI4K2A, PKNOX2, ABRA, CLPB, ARID1A, FAM53C, TBC1D13, SIX4, ADGRL4, ATP6V0A1, MYRIP, PADI3, ITGA5, PDLIM4, GNG12, OR51E2, WRAP53, IGSF21, POLR1A, SCG3, SCN3B, MEF2D, MAP3K3, SPDEF, INTS3, TAF8, RAF1, ATOSB, PDE1A, STIM1, ZNF324, TMEM121, GJA1, CCN1, NPNT, HIVEP3, TRIM41, DGAT2, DYSF, NPY, CYP39A1, FFAR1, PLXNA4, PPP1R10, PRSS12, DIAPH1, PADI4, MRPL12, DDC, SULF1, ADCYAP1R1, MIF, PHC2, PDPN, WWP2, CCL17, EYA1, FOXQ1, SP110, VDR, GSX2, RNPEP, MARK2, RGS4, DMRTA2, PLEKHG3, PRLHR, SCAMP5, SLC9A2, MICU3, OGDH, AGER, EEF1G, HOXB8, PTPRT, STAT6, SMTNL2, PNKD, PGR, TLN1, BTBD16, CSNK2B, EPS15L1, LRP2, KIF1A, BTC, MAML3, SNX27, TMEM151A, BAG6, SOX2, CDK5RAP3, ZNF692, RNF24, ZSWIM2, MMP27, BMF, RPE65, STAT3, SESN2, CRTC2, NELL1, ARHGAP17, GATAD2B, WBP2, OSR1, FOLH1, CACNA1G, MRTFA, CRISPLD2, TRAPPC5, ZFPM2, TMEM229B, CNOT3, SMARCD1, FSD2, CAPSL, IP6K1, CRP, PIK3R5, KIAA0319L, RERE, THRSP, KCNIP1, KRTCAP2, THSD4, ESRP2, TNFRSF21, RNF31, SIK3, VAMP2, ANKRD18B, RAP1GAP2, RERG, XPO6, EGFR, MEGF10, TIMP4, CAP2, KDM6B, CAMKK1, SIX1, SLC44A2, GDA
